Paper: PMC7530171
Gene lists read by software from the paper's tables and supplementary files (Rummagene). Names were converted to human gene symbols, whatever the organism studied; row order is not kept.

Column: Table_1.xlsx-inhibitor_class_analysis-Unnamed_3; Table_1.xlsx-class_analysis_2_JMP-Unnamed_5
Caption: growth >50% compared to that of 4 μM bedaquiline positive control (Table 1 and **Supplementary Table 1**)  Click here for additional data file
Genes (38): SYK, PLK3, VEGFA, MST1R, LIMK2, JAK2, MAP2K2, MAPK7, ERBB2, LCK, ACVR1, TBK1, FLT3, MAPK9, ATM, ZHX2, EGFR, MET, SRC, CSF1R, RET, ACVR1B, KIT, PTK2, FGFR1, IKBKB, TEK, PDGFRB, YES1, KDR, PIM2, JAK1, FYN, SGK2, FLT1, MAP2K1, CRTC1, FGFR2

Column: Table_1.xlsx-inhibitor_class_analysis-Unnamed_4; Table_1.xlsx-class_analysis_2_JMP-Unnamed_6
Caption: growth >50% compared to that of 4 μM bedaquiline positive control (Table 1 and **Supplementary Table 1**)  Click here for additional data file
Genes (22): KITLG, CSF1R, ACVR1C, TYK2, KIT, BMPR1A, PRRT2, RPS6KB1, CHUK, HCK, FLT3, MAPK10, FGFR3, RET, FLT4, KDR, JAK3, JAK2, SRC, MAP2K2, MAPK3, CRTC2

Column: Table_1.xlsx-inhibitor_class_analysis-Unnamed_7; Table_1.xlsx-class_analysis_2_JMP-Unnamed_9
Caption: growth >50% compared to that of 4 μM bedaquiline positive control (Table 1 and **Supplementary Table 1**)  Click here for additional data file
Genes (5): FLT3, KIT, PDGFRB, FLT4, KDR

Column: Table_1.xlsx-class_analysis_2_JMP-Unnamed_7
Caption: growth >50% compared to that of 4 μM bedaquiline positive control (Table 1 and **Supplementary Table 1**)  Click here for additional data file
Genes (13): PDGFRB, FGFR2, RET, JAK3, JAK2, CSF1R, ZHX2, BMPR1B, TEK, KIT, FLT4, KDR, SRC
